Paper: PMC10793403
Gene lists read by software from the paper's tables and supplementary files (Rummagene). Names were converted to human gene symbols, whatever the organism studied; row order is not kept.

Column: media-1.xlsx-cow_Table_S2-Gene
Genes (28): ADK ADRA1D AKAP6 BBS9 BEND5 CCSER1 CHST9 DNAH9 DPP10 FHIT FOXP1 GAS2 HAO1 IGF2BP3 KCNK17 LMCD1 LRFN5 MLLT3 P2RY2 PMS1 RAN ST8SIA6 STARD3NL TRRAP UBR5 WDR75 WNT16 ZMAT3
